Paper: PMC9467026
Source: Rummagene, which extracts columns of genes from supplementary tables. Genes are given as human symbols even where the study used another organism, and not in the table's order.

Column: skac256.nxml--Gene
Caption: the synthesis of BCFAs were identified in the liver tissues and are listed in **Table 2**  Candidate genes related to mutton flavor from differentially expressed genesCYP2B6ACOT12THEM4LPIN1ADCY4ACSF2
Genes (6): ACOT12, ACSF2, ADCY4, CYP2B6, LPIN1, THEM4

Column: skac256_suppl_supplementary_material_s1.docx-0-Gene_name
Caption: sequences of the primers were designed by Primer 5 software and are shown in **Table S1**  Click here for additional data file
Genes (7): ACOT12, ACSF2, CYP2B6, ELOVL6, GAPDH, LPIN1, THEM4

Column: skac256_suppl_supplementary_material_s2.xlsx-Sheet1-Gene_name
Caption: After quality control and filtering, the sequencing results are shown in **Table S2**  Click here for additional data file
Genes (305): A2M, ACKR5, ACOT12, ACP5, ACSF2, ACTN3, ADCY4, AGBL3, AGL, AK1, ANKRD2, AR, ARHGAP22, ARHGAP23, ARHGEF15, ARMC8, ASAH2, ATP2A3, ATP2B2, ATP6V0A4, ATP8B3, AUH, B4GALNT4, BEX3, BMERB1, BTNL9, C11orf86, C17orf107, C19orf84, C1QTNF6, C9orf43, CA2, CA4, CABYR, CBR4, CDH5, CEMIP, CENPC, CEP128, CEP63, CES2, CFAP276, CFD, CGREF1, CLDN10, CLDN2, CLEC16A, CLEC3B, CLEC4G, CNR2, COBLL1, COL4A2, COQ6, CORO2B, CPM, CRY1, CRYBB1, CSGALNACT1, CSPP1, CUEDC1, CYB5R1, CYP2B6, DAO, DCLK2, DDAH1, DDO, DHX58, DIS3, DKKL1, DLL4, DNASE1L3, DPY19L2, DQX1, ECM1, EDEM1, EEF1AKMT2, EFCAB12, EFCAB5, EFNA2, EFNB2, EGFL7, EHD3, EHD4, ELOVL6, EMILIN1, EML5, ENG, EPCIP, ESAM, EXOC3L2, F8, FAM107A, FAM167B, FAM216A, FAM234B, FBN3, FBXO2, FCER1G, FCHO1, FES, FLT4, FNIP1, FOXN2, FRAT2, FREM2, G6PD, GAB2, GAL3ST4, GDPD5, GGT7, GJB5, GLYATL3, GPAT3, GPC3, GPRC5B, GPX3, GRAMD1A, GSTCD, GUF1, GYPC, H1-6, HAUS5, HAUS7, HEATR4, HERC5, HMOX1, HSD17B1, IER5L, IFI44L, IFIT5, IGFBP5, INKA1, IRF7, ISG15, ISYNA1, JOSD2, KCNAB1, KCNH8, KIF13B, KRTCAP3, LARP7, LFNG, LIMK1, LINGO1, LIPE, LMO2, LPCAT1, LPIN1, LRGUK, LRRC19, LRRN2, LURAP1L, LY6E, LYSMD2, MANSC1, MAP1S, MAPDA, MBTD1, MDFI, MDFIC, MFAP2, MFNG, MIOX, MIPEP, MLXIPL, MMP28, MROH6, MT-ATP6, MT-CO1, MT-CYB, MT-ND4, MT-ND5, MTFR2, MX1, MX2, MXRA8, MYBPHL, MYL1, MYL3, MYO15B, NAPB, NCEH1, NEU2, NLRP9, NOS3, NPR1, NRP2, NSMF, NTNG1, NUDT22, NUDT6, NXPE4, NXPH4, ODAD2, PARM1, PARP9, PCDH17, PDP1, PDSS1, PIF1, PIK3R6, PKD1L3, PLA2G4D, PLD3, PLEKHH2, PLXND1, PML, PMP22, PPP1R3B, PPTC7, PRLR, PRMT8, PRMT9, PRR12, PSMF1, PSRC1, PTPN5, PUS7L, PWWP3B, PXDN, RAB32, RAB33B, RAB3IL1, RAMP2, RASL10B, RBBP9, RCAN1, RGS7, RIGI, RNF125, RNF144B, ROBO4, RRAD, RRP15, RTN1, RUBCNL, RYR2, SCN11A, SEC14L5, SEMA4C, SEMA6C, SHISA3, SHTN1, SINHCAF, SLC17A4, SLC22A16, SLC22A4, SLC23A3, SLC24A2, SLC25A22, SLC2A4, SLC35B4, SLC36A4, SLC43A2, SLC44A2, SLC47A2, SLC7A10, SLC9A1, SLC9A9, SNN, SPEF2, SPTBN5, SRGAP1, ST6GALNAC2, ST6GALNAC4, STAB2, SV2C, TBXA2R, TBXAS1, TCN1, TEK, TENM2, TEX12, TGDS, TGIF1, THEM4, TIE1, TINAGL1, TM4SF18, TMEM126A, TMEM204, TMEM232, TOMM20L, TOX3, TP53INP1, TRIM9, TRMT13, TSHZ3, TSPAN4, TSSK6, TTPAL, TTYH2, USHBP1, USP53, WASF1, WDR25, WSCD1, WSCD2, XAF1, XPNPEP2, XYLT1, ZNF268, ZNF311, ZNF397, ZNFX1
